Gene lists read by software from the paper's tables and supplementary files (Rummagene). Names were converted to human gene symbols, whatever the organism studied; row order is not kept.

Genes (1074): ABCC12, ABCC3, ABCC8, ABCG4, ABI3, ACAN, ACSL6, ACTL6B, ACVR1C, ADAM11, ADAM22, ADCYAP1R1, ADGRB3, ADGRE1, ADGRV1, ADORA3, ADRA1A, AFF2, AGAP2, AIF1, AK5, AKAIN1, AKAP5, ALOX12B, ALOX5, ALOX5AP, AMER3, AMPH, AMZ1, ANG, ANK1, ANK3, ANKRD22, ANKRD34C, ANKRD55, ANKS1B, ANO3, ANO4, ANO5, ANXA1, ANXA2, APOBEC3F, APOBEC3G, APOC2, APOL4, AQP1, ARFGEF3, ARHGAP15, ARHGAP44, ARHGDIG, ARK2C, ARL11, ARPP21, ASAH2B, ASIC2, ATCAY, ATP2B3, ATP2C2, ATP8A2, AZGP1, BATF, BCL2A1, BCL2L12, BEND4, BICDL1, BMPER, BRINP1, BSN, BST2, C1QA, C1QB, C1QC, C1QL2, C1QL3, C1R, C2, C3, C4A, C5AR1, C6, CA10, CA3, CA7, CABP1, CACNA1B, CACNA1D, CACNA1E, CACNA1G, CACNA1I, CACNA2D1, CACNA2D2, CACNA2D3, CACNG2, CACNG3, CACNG8, CALB2, CALHM1, CALHM6, CALN1, CALY, CAMK1G, CAMK2A, CAMK4, CAMKV, CAMSAP3, CAPG, CARD16, CARD9, CARMIL2, CARTPT, CASKIN1, CASP1, CASP4, CAV1, CBLN1, CBLN2, CBLN4, CCBE1, CCK, CCKBR, CCL14, CCL2, CCL5, CCN1, CCR5, CCSER1, CD14, CD163, CD2, CD300A, CD300C, CD300LF, CD33, CD37, CD3D, CD3E, CD44, CD48, CD68, CD69, CD7, CD74, CD86, CD99, CDH12, CDH13, CDH18, CDH22, CDH8, CDH9, CDHR1, CDK5R1, CDK5R2, CDKL5, CDSN, CEBPD, CELF3, CELF4, CELF5, CELSR1, CELSR3, CFAP144, CFD, CFI, CHD5, CHGA, CHGB, CHI3L1, CHI3L2, CHL1, CHRDL1, CHRM1, CHRM2, CHRM3, CHRM4, CHRNA2, CHRNA4, CHRNA7, CHRNB2, CIITA, CIMAP3, CISH, CKMT1A, CKMT1B, CLCF1, CLEC12A, CLEC18B, CLEC2B, CLEC2L, CLEC5A, CLEC7A, CLIC1, CLVS1, CLVS2, CMTM7, CNGB1, CNKSR2, CNN2, CNNM1, CNTN3, CNTN4, CNTN5, CNTN6, CNTNAP2, CNTNAP5, COL17A1, COL19A1, COL1A1, COL26A1, COL8A1, COL8A2, CP, CPAMD8, CPLX1, CPLX2, CPLX3, CPNE4, CPNE5, CPNE6, CPNE7, CPNE9, CREB3L1, CREG2, CRH, CRHR1, CRYM, CSMD1, CSMD3, CSPG5, CSRNP3, CSRP2, CSTA, CTSC, CTSH, CTSS, CTXN3, CUX2, CXCL10, CXXC4, CYBA, CYBB, CYP21A2, CYP26B1, CYP4F12, CYP4X1, CYTL1, DAB1, DACH2, DAPP1, DCAF12L2, DCC, DCX, DDIT4L, DDN, DEF6, DENND2D, DGKI, DGKK, DHRS2, DIO2, DIRAS2, DIRAS3, DLEC1, DLG2, DLGAP1, DLGAP2, DLGAP3, DNAAF3, DNAI4, DNM1, DOC2A, DOC2B, DOK6, DRC7, DRD1, DRD5, ECM2, EEF1A2, EGR4, EIF4E1B, ELAVL2, ELAVL4, ELF4, ELFN2, EMP1, EMP3, EMX1, EN1, EN2, ENC1, ENTPD3, EPHA10, EPHB6, EPN3, ERICH3, ESRRG, EYA1, F5, FADS6, FAM153A, FAM163A, FAM163B, FAM177B, FAM81A, FAP, FBLL1, FBP1, FBXL16, FBXO32, FBXO41, FCER1G, FCGBP, FCGR1A, FCGR2A, FCGR2B, FCGR2C, FCGR3A, FERMT3, FGF13, FGF5, FGF9, FGFBP3, FLNC, FOSL1, FOXD1, FOXD3, FOXG1, FOXJ1, FPR1, FPR3, FRAS1, FRMPD1, FRMPD2, FRMPD4, FRRS1L, FSTL4, FSTL5, FUOM, FXYD5, FXYD7, G6PC2, GABBR1, GABBR2, GABRA1, GABRA2, GABRA3, GABRA4, GABRA5, GABRB1, GABRB2, GABRB3, GABRD, GABRG1, GABRG2, GABRG3, GABRQ, GAD1, GAD2, GALNT14, GALNT17, GALNTL6, GAPT, GBP1, GBP2, GBP5, GDA, GDAP1L1, GDF15, GEM, GFRA1, GJA3, GJB6, GJD2, GLP1R, GLP2R, GLRA1, GLRA2, GLRA3, GLS2, GLT1D1, GMFG, GNAL, GNG12, GNG13, GNG3, GNG5, GNLY, GOLGA7B, GPLD1, GPNMB, GPR12, GPR17, GPR179, GPR21, GPR22, GPR26, GPR27, GPR45, GPR6, GPR61, GPR63, GPR65, GPR82, GPR83, GPR84, GPRC5A, GPRIN1, GRAMD1B, GREM2, GRIA1, GRIA2, GRID2, GRIK2, GRIN1, GRIN2B, GRIN3A, GRIP1, GRIP2, GRM1, GRM2, GRM4, GRM5, GRM7, GRM8, GUCY1A1, GYPC, GZMA, GZMK, HAMP, HAND2, HAPLN1, HAPLN4, HAVCR2, HCLS1, HCN1, HCN4, HCST, HECW1, HERC5, HIPK4, HLA-DMA, HLA-DMB, HLA-DOA, HLA-DPA1, HLA-DPB1, HLA-DQA1, HLA-DQA2, HLA-DQB1, HLA-DQB2, HLA-DRA, HLA-DRB1, HLA-DRB5, HMGCLL1, HMOX1, HOOK1, HOXA1, HOXA10, HOXA11, HOXA13, HOXA3, HOXA4, HOXA5, HOXA7, HOXA9, HOXB2, HOXB3, HOXB4, HOXB7, HOXC10, HOXC4, HOXC6, HOXD8, HOXD9, HPCA, HPCAL4, HPD, HRH3, HS3ST1, HS3ST2, HS6ST2, HS6ST3, HSD17B3, HSPA6, HSPB6, HTR1A, HTR1E, HTR2A, HTR2C, HTR3B, HTR5A, HTR6, ICAM1, ICAM5, ID3, IFI30, IGF2BP2, IGFBP2, IGFBPL1, IL10, IL18, IL1RAPL1, IL2RG, ILDR2, INA, INMT, INSM2, INSYN2A, INSYN2B, IQGAP2, IQSEC3, IRX5, ISL2, ISLR2, ITGA8, ITGAL, ITGB2, ITGB4, JPH3, JPH4, KCNA1, KCNA3, KCNA4, KCNAB1, KCNB1, KCNB2, KCNC1, KCNC2, KCND3, KCNF1, KCNG3, KCNH1, KCNH5, KCNH6, KCNH7, KCNIP2, KCNJ11, KCNJ16, KCNJ3, KCNJ4, KCNJ6, KCNJ9, KCNK10, KCNK3, KCNK4, KCNK9, KCNMB2, KCNQ3, KCNS1, KCNS2, KCNT1, KCNV1, KCTD16, KIAA1549L, KIF12, KIF5A, KLHDC7B, KLHL1, KLHL11, KLHL34, KLHL35, KLK5, KLK7, KRT222, KSR2, KYNU, L1CAM, LAIR1, LAMP5, LAPTM5, LAT2, LEFTY2, LGALS9, LGALS9C, LGR6, LHFPL5, LHX3, LHX5, LHX6, LILRA2, LILRB1, LILRB2, LILRB3, LILRB4, LINGO1, LINGO2, LMBRD2, LMTK2, LRAT, LRFN2, LRFN5, LRIT2, LRMDA, LRRC25, LRRC7, LRRN4CL, LRRTM1, LRRTM3, LRRTM4, LRTM2, LSP1, LTF, LY86, LY96, LYZ, MACC1, MADCAM1, MAL2, MAP3K7CL, MAP3K9, MAP4K1, MAP7D2, MARCHF11, MARCHF4, MAST1, MC4R, MCF2, MCF2L2, MCHR2, MCTP1, MDGA2, MEPE, MGAT5B, MGP, MIA, MILR1, MMD2, MMEL1, MMP14, MMP7, MPP7, MPPED1, MRAP2, MS4A4A, MS4A6A, MSLN, MSR1, MTMR7, MTUS2, MUC1, MYBPH, MYO1F, MYO1G, MYOD1, MYT1, MYT1L, NALF1, NAPB, NAT16, NCF1, NCF4, NCR3LG1, NDST3, NDST4, NEFH, NEFL, NEFM, NELL1, NELL2, NETO1, NEURL1, NEUROD1, NEUROD2, NEUROD4, NEUROD6, NEXMIF, NFATC1, NGB, NGEF, NKX2-5, NMNAT2, NNMT, NOS1, NPM2, NPTX1, NPTXR, NRG1, NRGN, NRSN1, NRXN1, NRXN3, NSG1, NSG2, NT5C1A, NWD2, NXPH1, NXPH2, NYAP2, OGDHL, OLFM1, OLFM3, OLFM4, OPCML, OPRK1, OR14I1, OSR1, OSR2, OTOS, P2RY1, P2RY8, P3H2, PABPC1L2B, PACSIN1, PAK3, PAK5, PAQR9, PARVG, PAX5, PAX7, PCDH11X, PCDH11Y, PCDH19, PCDH20, PCDH8, PCDHA11, PCDHAC2, PCDHGA1, PCDHGA3, PCDHGC4, PCED1B, PCLO, PCP4L1, PCSK1, PCSK2, PDCD1LG2, PDE1A, PDE2A, PDIA5, PDPN, PDYN, PDZD2, PGAM2, PHACTR1, PHF24, PHYHIP, PI16, PITPNM3, PITX1, PLAC8, PLAU, PLAUR, PLBD1, PLCXD2, PLEKHA4, PLP2, PLPPR1, PLPPR3, PLPPR5, PNMA3, PNMA5, PNOC, PNPLA3, PNPLA5, PPFIA2, PPM1L, PPP1R14C, PPP2R2C, PPP4R4, PRAM1, PRDM8, PRKCB, PRKCG, PRKG2, PRLHR, PRMT8, PROX1, PRRG3, PRSS3, PSD, PSORS1C1, PTCRA, PTER, PTGFR, PTH2R, PTPN5, PTPN6, PTPN7, PTPRN, PTPRR, PTPRT, PVALB, PWWP3B, PYCARD, RAB15, RAB27B, RAB32, RAB3A, RAB3C, RAB9B, RAC2, RANBP17, RAP1GAP, RAP1GAP2, RAPGEF4, RASAL1, RASAL3, RASD2, RASGRF1, RASGRP4, RBFOX1, RBFOX3, RBM47, RBP4, REEP1, REM1, REPS2, RGPD6, RGR, RGS1, RGS4, RGS7, RGS7BP, RGS8, RHOH, RIIAD1, RIMBP2, RIMS1, RIMS2, RIMS4, RIT2, RNASE2, RNASE3, RNASE4, RNASE6, RPE65, RPH3A, RPS6KA6, RTBDN, RTN4R, RTN4RL1, RTP5, RUNDC3A, RUNX1, RXFP1, RYR2, S100A10, S100A11, S100A2, S100A3, S100A4, S100A6, S1PR3, SASH3, SCARA5, SCG2, SCGB1D2, SCGN, SCIN, SCN2A, SCN2B, SCN3B, SCN8A, SCRT1, SCRT2, SDR16C5, SERPINA1, SERPINA3, SERPINA5, SERPINE1, SERTM1, SEZ6, SEZ6L, SEZ6L2, SFRP2, SFRP4, SGCZ, SGSM1, SH2D5, SHANK1, SHANK2, SHC3, SHH, SHISA6, SHISA7, SHISA9, SHISAL1, SHOX2, SIGLEC1, SIGLEC14, SIGLEC7, SIGLEC9, SLAMF8, SLC11A1, SLC12A5, SLC13A5, SLC14A2, SLC15A3, SLC16A3, SLC16A7, SLC17A6, SLC17A7, SLC17A8, SLC1A5, SLC1A6, SLC22A6, SLC24A2, SLC2A13, SLC30A3, SLC32A1, SLC35F3, SLC37A2, SLC47A2, SLC4A10, SLC60A1, SLC6A11, SLC6A17, SLC6A7, SLC7A14, SLC7A4, SLC7A7, SLC8A2, SLC8A3, SLC9A2, SLC9A7, SLIT1, SLIT2, SLITRK1, SLITRK4, SLN, SMIM10L2B, SMIM32, SMIM43, SMIM5, SMPD3, SNAP25, SNAP91, SNCB, SNTG1, SOCS7, SOHLH1, SOWAHA, SOWAHB, SP100, SP140L, SPHKAP, SPI1, SPINT1, SPOCD1, SPP1, SPTB, SPTBN2, SRPX2, SRRM3, SRRM4, SSTR1, SSTR2, SSTR3, ST14, ST6GAL2, ST6GALNAC5, ST8SIA2, ST8SIA3, STAR, STARD4, STAT4, STMN2, STUM, STX1A, STX1B, STXBP1, STXBP5, STXBP5L, STXBP6, STYK1, SULT4A1, SV2B, SV2C, SVOP, SYCE1, SYN1, SYN2, SYN3, SYNGR3, SYNPR, SYP, SYT1, SYT10, SYT13, SYT14, SYT16, SYT2, SYT4, SYT5, SYT7, TAC1, TAC3, TAFA1, TAFA2, TAGLN3, TAOK1, TBR1, TBXAS1, TCERG1L, TEAD4, TENM2, TENT5C, TESPA1, TGIF1, THSD7A, TIMP1, TIPE2, TLR2, TLR8, TLX1, TMC3, TMEM130, TMEM132B, TMEM132D, TMEM151B, TMEM179, TMEM196, TMEM215, TMEM63C, TMT1B, TNFAIP8, TNFRSF12A, TNFSF12-TNFSF13, TNNT1, TNNT2, TNR, TPH2, TRAF3IP3, TREM1, TREM2, TRHDE, TRIM67, TRMT9B, TRPC3, TRPC5, TRPM8, TSPO, TTC9B, TUBB6, TYMP, TYROBP, UBE2QL1, UCP2, UNC13A, UNC13C, UNC5A, UNC5D, UNC79, UNC80, UNC93B1, VAMP8, VCAM1, VENTX, VEPH1, VIM, VIP, VSIG4, VSNL1, VSTM2A, VSTM2L, VSTM5, VWA5B2, VWA7, VWC2L, WDR38, WDR86, WNK1, WNT10B, WNT7B, WSCD2, XKR4, XKR7, ZCCHC12, ZDHHC22, ZFP92, ZFR2, ZIM2, ZMAT4, ZNF676, ZNF727, ZNF98
Column: 13046_2024_3019_MOESM1_ESM.xlsx-Sheet1-Gene

Genes (13): ACACA, BRAF, CAV1, FASN, GSK3A, GSK3B, KIT, MAP2K1, PRKCA, PTEN, SYK, TP53BP1, TSC2
Column: 13046_2024_3019_MOESM2_ESM.pdf-9-Gene

Genes (16): CEBPA, COL18A1, EFNA3, EFNA4, EFNA5, EOMES, FOS, IL18, IL1RN, IL2, PARP1, RARA, RUNX1, SAFB, SPP1, TFRC
Column: 13046_2024_3019_MOESM2_ESM.pdf-10-Upstream

Genes (18): CCL5, CEBPB, CSF2, EBI3, EGFR, ETS1, IL1B, IL5, JUNB, KDM3A, MAPK14, NEDD9, NFKB1, PTGS2, RELA, SREBF1, TIFA, TWIST1
Column: 13046_2024_3019_MOESM2_ESM.pdf-11-MAP2K1_2

Genes (20): CD14, CD40, CD40LG, IFNA2, IFNG, IFNL1, IL17A, IL1A, IL27, IL6, JUN, PRKCD, REST, STAT1, STAT3, SYK, TGFB1, TGM2, TLR4, TNF
Column: 13046_2024_3019_MOESM2_ESM.pdf-12-CD36

Genes (10): ABCC8, CACNG2, CRH, DCC, HTR2C, KLK7, MYOD1, OPCML, SULT4A1, VIP
Column: 13046_2024_3019_MOESM2_ESM.pdf-13-Gene

Genes (15): CACNA1G, CACNA2D2, CACNA2D3, CDH13, F5, GRM1, HS3ST2, KCNJ11, KLK5, LINGO2, NRG1, PCDH11Y, SFRP2, SLIT2, TAC1
Column: 13046_2024_3019_MOESM2_ESM.pdf-14-CHRNA7

Genes (21): ALOX5, APOC2, C3, CARD9, CCR5, CD68, CD69, CD86, COL1A1, DIRAS3, FOXD3, GDF15, HOXA5, HOXA9, HOXC6, MIA, NKX2-5, PYCARD, RNASE3, SERPINE1, SFRP4
Column: 13046_2024_3019_MOESM2_ESM.pdf-15-FOXG1

Genes (20): ABCC3, ANG, CAV1, CHI3L1, CP, EMP3, FLNC, HAMP, HOXA4, HOXB2, ITGB4, MMP7, NCF1, PDCD1LG2, PLAU, RNASE2, S100A4, SERPINA5, TREM1, TYMP
Column: 13046_2024_3019_MOESM2_ESM.pdf-16-SIGLEC1

Paper: PMC10986120
